Paper: PMC12462216
Source: Rummagene, which extracts columns of genes from supplementary tables. Genes are given as human symbols even where the study used another organism, and not in the table's order.

Column: 40478_2025_2107_MOESM2_ESM.xlsx-KEGG_2021_MSAvsHC-Genes
Genes (27): MAP1LC3C, NTRK3, HHATL, TP73, CCR10, BPNT2, PIK3R6, MED1, ATP6V0D1, RPP40, H2AX, ATG10, GREM2, HOXA1, COL20A1, REN, ENPP3, ALDH1L2, CD1A, DHRS9, CHEK2, LAMB3, HYI, ALPG, PLAU, GABRA6, ITGAD
